Paper: PMC9739711
Source: Rummagene, which extracts columns of genes from supplementary tables. Genes are given as human symbols even where the study used another organism, and not in the table's order.

Column: ijerph-19-15456.nxml--Gene_or_Closest
Caption: **Table 2**  Description of SNPs. Data from GWAS Catalog (https://www.ebi.ac.uk/gwas/home accessed on 1 September 2022). Calculation of the Hardy–Weinberg equilibriumTNKS2RNU6-560PTRDMT1MYNNTERF1TERCLRRC31TMPRSS7LPHTMEM106BSYT16STN1TERTRN7SKP190ABCA7KARS1CR1SSRCOMTBDNFZBTB46TOMM22P4ZNF257APOEE2E2E2E3E2E4E3E3E3E4E4E4
Genes (18): ZBTB46 COMT KARS1 TERT ABCA7 APOE TRDMT1 TMEM106B ZNF257 TMPRSS7 TERF1 CR1 SYT16 BDNF TNKS2 MYNN STN1 LRRC31
